Paper: PMC9811161
Source: Rummagene, which extracts columns of genes from supplementary tables. Genes are given as human symbols even where the study used another organism, and not in the table's order.

Column: ccr-22-0931_supplementary_material_and_tables_s1-10_supps1-10.docx-10-Gene_mutation
Caption: Click here for additional data file
Genes (15): PPP2R2A, RAD51D, ATM, RAD54L, BRCA1, CHEK1, RAD51B, CHEK2, RAD51C, CDK12, FANCL, BARD1, PALB2, BRIP1, BRCA2
